Gene lists read by software from the paper's tables and supplementary files (Rummagene). Names were converted to human gene symbols, whatever the organism studied; row order is not kept.

Genes (5): PER1 DBT PTPA CLK1 CYCS
Column: v1.xml-Table_1-Arthropoda_Drosophila

Paper: PMC2765057
